Paper: PMC5439967
Gene lists read by software from the paper's tables and supplementary files (Rummagene). Names were converted to human gene symbols, whatever the organism studied; row order is not kept.

Column: pgen.1006750.s003.xlsx-TCF21-AHR_Genefriends_p0_05-Unnamed_1
Caption: and AHR networks revealed strong enrichment for inflammation, extracellular matrix modification, and developmental terms (**S3 Table**)  Gene ontology analysis of significant associations between TCF21 and AHR networks.(XLSX)  Click here for additional data file
Genes (179): ABCA6, ABLIM3, ACTA2, ACVRL1, ADAMTS1, ADAMTS5, ADAMTS8, AEBP1, AHNAK, AKR1C1, AKR1C2, ALDH1A1, ALDH1A2, ANG, ANGPTL4, ANO1, AOC3, AOX1, APOA1, APOL1, ARHGAP6, ARSJ, BDKRB2, BMP2, BST1, C1QA, C1QB, C1S, CACNA1C, CAVIN1, CAVIN2, CCDC198, CCL2, CCL8, CD14, CD163, CDA, CDH1, CEMIP, CFD, CFH, CFI, CLIC2, CLIC3, COL15A1, COL16A1, COL1A1, COL3A1, COL4A1, COL6A2, CORIN, CRISPLD2, CXCL2, CXCL3, CXCL6, CYBRD1, CYP39A1, DCN, DEPP1, DPP4, EDN1, EFEMP1, EHD2, ELF3, EPHA3, EPHA7, FAP, FBLN2, FBN1, FCGR2B, FGF7, FGL2, FHL5, FILIP1L, FN1, FSTL1, GABPB2, GADD45G, GAS6, GASK1B, GATA4, GATA6, GJA1, GJA4, GNG11, GPRC5A, HAS2, HGF, HIC1, HLA-DQA1, HOXA9, HOXB2, HPGD, HSPG2, IFI44L, IGFBP1, IGFBP7, IL1R1, IL1R2, IL32, IL33, IL7, INHBA, IRS1, KCTD14, KRT18, KRT8, LAMB1, LHFPL6, LIMS2, LOXL1, LUM, MAOA, MFAP5, MGP, MMP1, MMP7, MUC1, MYH11, MYLK, MYO1E, NAALAD2, NBL1, NID1, NNMT, NPR1, NPR3, NR2F2, NUPR1, OLFML1, P3H2, PALLD, PAPSS2, PCDH12, PCSK5, PDGFRA, PDZK1IP1, PGM5, PID1, PLA2G5, PLPP3, PLTP, POSTN, PPARG, PROCR, PRSS23, PTGER2, RARRES1, RARRES2, RBPMS, ROR1, ROR2, RRAS, S100A9, SERPINH1, SLIT2, SORBS2, SOX18, SPARC, SPON2, STC1, STEAP4, SULF1, TBX2, TBX3, TCIM, TFPI, TFPI2, THBS1, TLR3, TM4SF1, TMEM176A, TNFAIP6, VCAM1, VEGFC, VGLL3, VSIG4, WLS, WNT5A

Column: pgen.1006750.s003.xlsx-TCF21-AHR-ARNT_Genefr_p0_05-Unnamed_1
Genes (359): ACTA2, ACTG2, ACVR1B, ADAMTS13, ADAMTS2, ADAMTS5, ADAMTS8, ADAMTSL4, ADGRA2, AKT2, ANG, ANGPTL2, AP5Z1, APAF1, APOA1, APOL1, ARFGEF2, ARHGAP6, ARHGEF2, ARNT, ARRB1, ATF6, ATXN2L, B4GALT1, BACH1, BAHD1, BAZ1B, BCL3, BMP1, BMPR2, BST1, C1QA, C1QB, CACNA1C, CALCRL, CASP2, CBFA2T2, CBL, CBX8, CCDC198, CD14, CD163, CD36, CEP164, CHD1L, CHSY1, CIB2, CITED2, CLIC2, CLIP4, CNTLN, COG7, COL1A1, COL3A1, COL5A2, COL6A2, COLEC12, COPA, COPZ2, CORIN, CRISPLD2, CTF1, CUL7, CWF19L1, CXCL12, CXCL2, CXCL3, CYP1B1, CYP39A1, DCHS1, DCN, DDR2, DEDD, DEPP1, DGCR2, DNAJC17, DPP4, DSE, DUSP1, DVL2, DYRK3, EDN1, EHD2, EHMT1, EIF4EBP2, ELK3, ELL2, ELN, ENTPD5, EPN2, EPOR, ERF, ERMAP, EXOC7, EXOG, FAM149B1, FBLN1, FBLN5, FBN1, FBXO38, FGFR1, FHL1, FHL5, FNTB, FOSL2, FOXO3, FSTL1, FZD1, FZD7, GABPA, GADD45G, GASK1B, GATA4, GATA6, GJA4, GLE1, GLT8D2, GMEB1, GNA13, GNAI2, GNS, GOSR2, GPATCH2L, GPC3, GPR107, GPX3, H2AC18, H2AC25, H6PD, HAS2, HBP1, HDAC6, HERC4, HGF, HIC1, HIP1, HNRNPUL2, HOXA4, HOXB2, HOXB6, HOXD9, HP1BP3, HPSE, HSPG2, IFT140, IGFBP1, IGFBP6, IL17RC, IL1R1, IL1R2, IL6ST, ILRUN, INHBA, INPP5B, INTS3, IPO8, IQGAP1, IRS1, KAT6A, KAZALD1, KCNC4, KCTD20, KLF3, KLF9, KRI1, LAMA2, LAMB1, LPCAT4, LSM14B, LTBP1, MAP2K5, MAP3K2, MAP7D3, MAPK1, MAPK14, MAPK7, MAST2, MAZ, MBD1, MBTPS1, MBTPS2, MDFIC, MDK, MDM2, MDM4, MED25, MEF2D, MERTK, MFAP2, MINDY1, MLXIP, MMP14, MR1, MRTFA, MTMR3, MUC1, MYO1E, MYOC, NAALAD2, NAB1, NAGA, NDST1, NEK9, NFATC1, NFATC4, NFKBIL1, NFYA, NID1, NOTCH3, NPR1, NPR2, NPRL3, NR2F2, NR4A1, OLFML2A, OSBP, P3H2, P4HA1, PARP11, PBX2, PCDH12, PCM1, PCOLCE, PCOLCE2, PCYT1A, PDK4, PDLIM7, PECR, PER1, PGM5, PHACTR2, PHF2, PHF21A, PID1, PIGC, PKNOX1, PLA2G5, PLAGL1, PLEC, PLEKHF1, PLK3, PML, POSTN, PPIP5K1, PRDM1, PRDM2, PRKAB2, PSEN1, PTPN21, PTPRJ, QSOX1, R3HCC1L, RAB11FIP3, RAB6A, RAD52, RAP2A, RARA, RARG, RARRES2, RASA3, RBMS2, RBPMS, RCOR3, RECK, RERE, RFX2, RNASE4, RNASEL, RNF41, ROR1, ROR2, SBF1, SEC24D, SERPINF1, SETDB1, SFRP4, SLC12A4, SLC24A1, SLC39A9, SLC8B1, SLIT2, SMAD5, SMG6, SMG7, SMU1, SNED1, SNX27, SOS2, SOX18, SP1, SPIDR, SPRY1, STAT2, STC1, STEAP4, STK11, STK38, STOM, STX6, SVIL, SWAP70, SYMPK, TADA2A, TADA3, TAGLN, TBC1D22B, TBC1D5, TBC1D8, TBL1X, TBX2, TBX3, TCP11L1, TET3, TFE3, TGFB1I1, TGFBR3, THBS1, THRAP3, TIMP3, TLK1, TLR4, TMEM259, TMEM45A, TNFRSF1A, TNKS, TOP3A, TOP3B, TRAF6, TRIM25, TRPS1, TSC22D2, TTLL3, TTLL4, TXNRD2, UBE2H, UBE4B, UBTF, VPS13B, VPS13D, VPS35L, WASL, WLS, XPO7, ZC4H2, ZFHX3, ZFP36, ZFP64, ZFPL1, ZMYM6, ZNF141, ZNF174, ZNF318, ZNF44, ZNF446, ZNF609, ZNF747, ZNF79, ZNF839, ZXDB

Column: pgen.1006750.s008.xlsx-TCF21-AHR_ChIP-Seq_intersection-Unnamed_3
Caption: (p = 1.7e-56) and for AHR, ANRT and TCF21, CI: 4.91–7.05 (p = 1.13e-56) (**S8 Table**)  GO enrichment analysis of genes near TCF21, AHR and ARNT ChIP-Seq peaks.(XLSX)  Click here for additional data file
Genes (264): ABCA4, ABHD4, ACKR3, ACP3, ADGRF4, ADGRV1, ADORA3, AGTPBP1, AHRR, AKNAD1, ALDH1A3, AMN1, ANAPC16, ANKFY1, ANKS1B, ANXA2, AOPEP, AP4B1, ARHGAP26, ARSG, ASB7, ASCC2, ATP13A3, ATP8A2, ATXN10, ATXN7L1, AXIN2, BASP1, BBIP1, BCAR3, BCAS3, BCL10, BCL3, BCL9L, BMERB1, BMPR2, BORCS6, C14orf132, C1QTNF9B, CACNA1D, CARD10, CAVIN2, CCN4, CCNJL, CCR7, CD55, CD7, CDC25B, CDH17, CFAP57, CIART, CITED2, CLMN, COL18A1, CPEB4, CSNK1G3, CSRNP1, CUX1, CYP1A1, CYP1B1, CYSRT1, DAAM1, DNAH5, DNAJB6, DNMBP, DNPEP, DYNLRB1, EFEMP1, EHD4, EHF, ENO1, ERCC6, ERICH3, EVL, FAM174B, FAM50B, FBP1, FBXW7, FER1L6, FKBP1A, FN1, FNBP1, FNDC3B, FRMD4A, FSTL4, GAA, GAD1, GALM, GALNT2, GDF15, GJB2, GLDN, GNAT3, GPR84, GRB14, GSE1, GULP1, HECW2, HLCS, HORMAD2, HS6ST1, HSBP1, ID1, IGF1R, IGF2BP3, IRF2BP2, IRF2BPL, ITPR1, JARID2, JDP2, JMY, KCNS3, KCNU1, KLHDC4, KRR1, KRT18, KRT37, KRT81, LPP, LRFN5, LRRC74A, LURAP1L, MAN1A1, MAP10, MAP3K8, MARCKS, MBP, MCHR1, MCHR2, MCOLN2, ME3, MEF2A, MISP, MLPH, MMP17, MNAT1, MREG, MRPL45, MS4A7, MTHFD1L, NANOS1, NBPF10, NCALD, NCKAP5, NCOA3, NCOR2, NENF, NFE2L2, NFX1, NMNAT1, NPAS2, NPEPPS, NRIP1, NRP1, NRROS, NSMCE1, NSMCE2, NTN4, OSR2, PARD6B, PARP4, PAWR, PDZRN3, PEDS1, PIK3C2B, PIK3R1, PITPNM2, PLA2G6, PLEC, PLK2, PODXL, POU5F1B, PPP1R15A, PROK2, PRPS1, PSEN2, PSG6, PSG9, PTPRJ, PXDN, RANBP2, RARB, RFC3, RHOB, RHOD, RIN2, RIPOR3, RND3, RPTOR, RSU1, RUNX1, RUNX2, S1PR2, SBF2, SBK2, SCARB1, SDK1, SEMA3C, SERTAD2, SETD5, SHH, SIL1, SLC16A7, SLC1A2, SLC22A5, SLC25A45, SLC4A7, SLC7A5, SMAD3, SNN, SORCS1, SOS1, SPTSSA, SS18, SSBP2, SSTR4, STARD13, STRA6, SUSD1, SVIL, SYNPO2, SYT10, SYTL2, TBX3, TENM4, TEX101, TFAP2A, TGIF1, TM4SF1, TM4SF5, TMEM120B, TNS3, TPCN1, TPRA1, TRIM55, TRIM9, TRIQK, TSKU, TTC3, TTC9, TUBD1, TUFT1, TXN2, UBC, UBE2E2, USP24, UST, VDR, VPS13D, VPS37B, VPS37C, WDFY2, WEE1, XIAP, ZBTB4, ZCCHC8, ZDHHC17, ZFHX3, ZFP36L2, ZHX2, ZMAT4, ZMIZ1, ZMYND8, ZNF668

Column: pgen.1006750.s008.xlsx-TCF21-ARNT_ChIP-Seq_intersect-Unnamed_3
Genes (121): ABCA4, ACKR3, AHRR, ALDH1A3, AMN1, AOPEP, ASB7, ASS1, ATP8A2, BMPR2, C14orf132, C1QTNF9B, CCNJL, CCR7, CCZ1B, CD7, CDC25B, CITED2, CLMN, COL18A1, CP, CYP1A1, CYP1B1, DAB2, DNAJB6, DNMBP, EFEMP1, EHD4, EML4, ENO1, ERCC6, EVL, FAM174B, FBP1, FBXW7, FER1L6, FN1, FNDC3B, FRMD4A, GDF15, GLDN, GPRC5C, GRB14, GSE1, GULP1, HECW2, HLCS, IGF1R, IRF2BPL, ITGA8, ITPR1, JARID2, JDP2, JMY, KAT2B, KLHDC4, KLHL36, KRR1, KRT18, KRT81, LRFN5, MAP10, MCHR1, MEF2A, MLPH, MREG, MS4A7, MSX2, NFE2L2, NFX1, NPEPPS, NRP1, NTN4, PARP4, PDZRN3, PEDS1, PIK3C2B, PIK3R1, PIP5KL1, PITPNM2, PLA2G6, PROK2, PRPS1, PSAT1, PSG6, RIPOR3, RND3, RUNX1, RUNX2, SBK2, SHH, SLC16A7, SLC45A1, SLC7A5, SOS1, SPARC, SPTSSA, SSBP2, SSTR4, SUSD1, SYT10, TENM4, TFAP2A, TP63, TPCN1, TRIM37, TRIM55, TSKU, TTC3, TUFT1, TXN2, USP24, USP25, VOPP1, VPS13D, WDFY2, WEE1, XIAP, ZBTB4, ZCCHC8, ZNF580

Column: pgen.1006750.s008.xlsx-AHR-ARNT_ChIP-Seq_intersect-Unnamed_3
Genes (678): A4GALT, ABCA4, ABCC4, ABHD12B, ABHD17C, ABHD2, ABLIM3, ACKR3, ACOXL, ADAM12, ADAMTS9, ADAMTSL3, ADAP1, ADD2, ADGRF1, ADGRG7, ADGRL2, ADK, AFAP1, AGR3, AHDC1, AHRR, AIPL1, ALDH1A3, ALDH1L1, ALDH3B2, ALS2CL, AMN1, ANKFY1, ANKRD13C, ANKRD29, ANO1, ANO4, AOPEP, AP4E1, APBB2, AREG, ARHGAP21, ARHGAP24, ARHGEF10L, ARID2, ARL4C, ARL5B, ASAP1, ASB7, ASCC2, ATP1B1, ATP4B, ATP8A2, ATP8B4, ATP9A, ATXN1, ATXN7L1, AUTS2, AXDND1, BARX1, BASP1, BCAS3, BCL2, BCL6, BCOR, BCORL1, BEND5, BLTP3B, BMF, BMPR2, BOD1, BRD7, BRWD1, BZW2, C14orf132, C1QTNF9B, C5orf22, C6orf132, C6orf141, C8orf34, CABLES1, CACNA1D, CALM2, CALR3, CAMTA1, CARD11, CBX5, CCDC170, CCDC74A, CCND1, CCNJL, CCR7, CD180, CD7, CD99L2, CDC25B, CDH12, CDH4, CDH6, CDK15, CDKAL1, CDKL4, CDX2, CDYL2, CEACAM6, CELSR1, CEMIP, CEMIP2, CEP112, CFAP418, CHD2, CHN2, CHST11, CHURC1, CIBAR2, CITED2, CLEC14A, CLMN, CNBD1, CNTNAP4, COL18A1, COL26A1, COQ4, COTL1, COX6C, CPEB4, CPXM2, CRB2, CRISPLD2, CSNK1G3, CST5, CTNNA1, CTPS2, CUX1, CWH43, CYP1A1, CYP1A2, CYP1B1, DAB2, DCAF7, DDIT4, DEGS1, DEPTOR, DHCR7, DHRS2, DICER1, DISC1, DLG2, DLL1, DNAH5, DNAJB6, DNAJB9, DNAJC1, DNM3, DNMBP, DNMT3L, DNPEP, DPY19L1, DRD1, DSCAM, DSP, DST, DYNC1LI1, E2F6, EBF1, EDC3, EDIL3, EDN1, EEIG1, EEIG2, EFEMP1, EFNA5, EFR3B, EGFR, EHD4, ELF3, ELF4, EML6, ENO1, ENPP1, ENTPD3, EPHA4, ERC2, ERCC6, ESR1, EVL, EXOC2, EYA2, EYS, F8A1, FAM120B, FAM151B, FAM174B, FAM178B, FAM20C, FANCC, FAT2, FAXDC2, FBLN2, FBP1, FBXO21, FBXO31, FBXW7, FBXW8, FER1L6, FGD2, FGD5, FGF3, FGFR2, FHIT, FIGN, FLVCR2, FN1, FNDC3B, FOS, FOSL2, FOXN3, FOXN4, FOXP1, FREM2, FRMD4A, FRMD5, FSCB, FSIP1, FTO, FXR1, GAPVD1, GATA3, GDF15, GLDN, GLG1, GMDS, GNA14, GNG7, GPATCH2, GPC6, GPR45, GPX3, GRB14, GRHL1, GRHL2, GRIA2, GRIK2, GRM4, GSE1, GSTM3, GSTP1, GULP1, HAAO, HCRTR2, HDAC5, HDGFL3, HEBP1, HECW2, HES1, HEY1, HEY2, HLCS, HS6ST3, HSF2BP, HTT, ICOSLG, ID4, IGF1R, IGFBP5, IGSF3, IKZF3, IL1R2, IL1RAPL2, IL6, IL6R, IMMP2L, INHBB, INPP5F, INSIG1, IQCH, IQCJ, IRF2BPL, ITGB6, ITPK1, ITPR1, JARID2, JDP2, JMY, KATNIP, KCNB2, KCNC2, KCNF1, KCNJ6, KCNK2, KCNU1, KCNV1, KCTD8, KDM4B, KIAA0232, KIAA1549, KIF5C, KLF12, KLF4, KLHDC4, KNTC1, KRR1, KRT18, KRT31, KRT5, KRT81, KSR1, LDLRAD1, LEF1, LEO1, LEPR, LGR4, LHFPL2, LIMA1, LIN7A, LMCD1, LMO7, LRATD2, LRFN5, LRIG3, LRP1B, LRP5, LRRC4C, LRRC69, LSM3, LYPD6B, LYZL1, LYZL2, MACROD2, MAGEB2, MAP10, MAP3K7, MAPKAP1, MB, MB21D2, MBP, MCEE, MCHR1, MCHR2, MDM4, MEAK7, MED13L, MEF2A, MEIS1, METAP1D, MFSD1, MFSD6, MID1IP1, MKX, MLPH, MPDZ, MPHOSPH6, MREG, MRPS22, MRPS28, MRPS9, MS4A7, MSI2, MSX2, MYL10, MYO16, MYO18B, MYO3B, MYOF, N4BP3, NAALADL2, NAIF1, NALF1, NAXD, NBEA, NBPF1, NCCRP1, NCKAP5, NCOA2, NCOA3, NECAB1, NEDD9, NFE2L1, NFE2L2, NFX1, NHSL1, NNT, NOVA1, NPBWR2, NPEPPS, NR2F2, NR3C1, NR4A2, NRCAM, NRIP1, NRP1, NRSN1, NSUN6, NTN4, NUDT7, NUP35, NYAP2, OBSL1, ODC1, OGDH, ONECUT1, OR13H1, OR4F29, OR8S1, OSCP1, OSR1, OTULINL, P2RY2, P2RY6, P3H4, PABPC3, PADI1, PAK2, PARD6B, PARP4, PAX5, PCBP3, PCLO, PDE8B, PDXK, PDZRN3, PEDS1, PERP, PGS1, PHACTR1, PHF14, PHLDA1, PIEZO2, PIK3C2B, PIK3R1, PISD, PITPNC1, PITPNM2, PLA2G6, PLAAT2, PLEC, PLEK2, PLEKHA7, PLEKHF1, PLPP7, PNPLA7, POLR3GL, POU2F3, POU3F4, PPARG, PPP1R2, PRDM1, PRDM15, PRELID2, PREX1, PRKAG2, PRKCH, PROK2, PRPS1, PRRC2B, PSG6, PSPC1, PTGDR, PTPN1, PTPN21, PTPRJ, PTPRN2, PXDC1, PXDNL, PYGL, RAB10, RAB4A, RAB5C, RAD23B, RAI14, RAPGEF1, RARA, RARRES1, RASGRF2, RASSF8, RBM5, RBPJ, RCC2, RECQL5, RERG, RFC3, RFLNA, RFX8, RIN2, RIPOR2, RIPOR3, RMI2, RND3, RNF182, RNGTT, ROBO1, RPL3, RPRM, RPTOR, RRS1, RUNX1, RUNX2, S100A4, S100P, SAMD12, SBK2, SEC61B, SEMA3B, SEMA3C, SEMA3F, SFMBT2, SGPP1, SH2D4B, SH3RF2, SHC4, SHH, SHISA7, SHROOM3, SI, SIDT1, SIPA1L2, SIPA1L3, SLC16A14, SLC16A7, SLC17A5, SLC1A2, SLC1A3, SLC1A7, SLC25A17, SLC27A2, SLC30A1, SLC38A2, SLC39A11, SLC3A1, SLC44A1, SLC44A2, SLC4A3, SLC5A6, SLC7A5, SLC9A7, SLCO2A1, SLCO4C1, SMAD6, SMARCA2, SNTG1, SNX12, SNX25, SNX29, SOCS2, SOD3, SORL1, SOS1, SOX11, SPAG16, SPAG17, SPATS2L, SPDEF, SPG7, SPIDR, SPIRE1, SPIRE2, SPMIP3, SPRING1, SPTBN1, SPTSSA, SPTSSB, SRGAP1, SRGAP3, SRPK2, SRSF6, SSBP2, SSTR1, SSTR4, ST3GAL1, ST8SIA4, STARD13, STAU2, STC2, STK32B, STPG1, STRIP2, STXBP2, SUGCT, SULF2, SUPT16H, SUPT3H, SUSD1, SV2B, SYK, SYNJ2, SYPL1, SYT10, SYT12, TAMM41, TAOK1, TAX1BP1, TBC1D14, TBC1D22A, TBC1D8, TCEANC, TCF25, TCF7L2, TEAD1, TEKT5, TENM2, TENM4, TES, TESK2, TEX36, TFAP2A, TFAP2C, TFF1, TGFBI, THADA, THRB, TLE1, TLE3, TLN2, TMEM120B, TMEM123, TMEM150C, TMEM161B, TMEM165, TMEM45B, TMEM97, TMTC2, TNFRSF11B, TNP1, TNRC18, TNS1, TNS3, TPCN1, TPRG1, TRAFD1, TRAM1, TRIM55, TRIO, TRIQK, TRPS1, TSHZ2, TSKU, TSNARE1, TSPAN9, TTC23L, TTC3, TTC39A, TTC39B, TTLL7, TUFT1, TXN2, TXNRD1, UACA, UBC, UBE2G2, UMODL1, USP24, USP3, VAC14, VIPR1, VMP1, VPS13D, VSTM2A, WASL, WDFY2, WDFY4, WDSUB1, WEE1, WFDC1, WFDC10B, WIPF1, WIZ, WLS, WNT9A, WSCD1, XIAP, YEATS2, YPEL2, ZBTB38, ZBTB4, ZCCHC8, ZFYVE28, ZKSCAN1, ZNF302, ZNF608, ZNF662, ZNRF1, ZWINT

Column: pgen.1006750.s008.xlsx-TCF21-AHR-ARNT_ChIP-Seq_inters-Unnamed_3
Genes (101): ABCA4, AHRR, ALDH1A3, AMN1, AOPEP, ASB7, ATP8A2, BMPR2, C14orf132, C1QTNF9B, CCNJL, CCR7, CD7, CDC25B, CITED2, CLMN, COL18A1, CYP1A1, CYP1B1, DNAJB6, DNMBP, EFEMP1, EHD4, ENO1, ERCC6, EVL, FAM174B, FBP1, FBXW7, FER1L6, FN1, FNDC3B, FRMD4A, GDF15, GLDN, GRB14, GSE1, GULP1, HECW2, HLCS, IGF1R, IRF2BPL, ITPR1, JARID2, JDP2, JMY, KLHDC4, KRR1, KRT18, KRT81, LRFN5, MAP10, MCHR1, MEF2A, MLPH, MREG, MS4A7, NFE2L2, NFX1, NPEPPS, NRP1, NTN4, PARP4, PDZRN3, PEDS1, PIK3C2B, PIK3R1, PITPNM2, PLA2G6, PROK2, PRPS1, PSG6, RIPOR3, RND3, RUNX1, RUNX2, SBK2, SHH, SLC16A7, SLC7A5, SOS1, SPTSSA, SSBP2, SSTR4, SUSD1, SYT10, TENM4, TFAP2A, TPCN1, TRIM55, TSKU, TTC3, TUFT1, TXN2, USP24, VPS13D, WDFY2, WEE1, XIAP, ZBTB4, ZCCHC8

Column: pgen.1006750.s009.docx-0-Gene
Caption: CA. Gene expression levels were measured using SYBR Green assays with custom designed probes (**S9 Table**)  List of probes and primers used for experiments.(DOCX)  Click here for additional data file
Genes (7): AHR, ARNT, CYP1A1, GAPDH, IL1A, MMP1, TCF21
